Source: Rummagene, which extracts columns of genes from supplementary tables. Genes are given as human symbols even where the study used another organism, and not in the table's order.

Genes (1939): HEATR5B, CFTR, SLC4A1, STK11IP, LUZP2, TLE6, FANCI, ZNF436, TNFAIP8, RELN, SLFN11, SLC9A4, GGPS1, LRPAP1, BYSL, DDX60L, ZFC3H1, LARP1, CPA5, TSKS, MUC17, MLLT10, FAP, LAMC3, CDH7, RYR2, ZFP64, RUNDC1, CLTC, BCAN, TRIML2, MEF2C, SLC26A4, PRDM2, ABTB2, PCDH12, BTD, ANKS6, MPO, NPTX2, AKR1C3, MCOLN1, FGA, LAMA3, ABCA6, RIMS1, GPR149, ATP2B1, KRT27, CATSPER1, OR51I2, ACTN2, LCT, WNK2, USH2A, SPHKAP, LTBP1, TDRKH, PLEKHA4, CELSR2, OR5T3, CYP2C8, CACNA1F, B4GALNT3, DCHS2, ATP10A, TGM6, PRKDC, NUCB2, VIT, SRFBP1, KIAA0586, FLG2, PLK1, PIGO, RASGRF1, PIGQ, SIGLEC12, PALLD, DNAH5, PAN2, TCP11, PHRF1, RIOK2, PLCB4, KDM5A, FAM187B, OR13C4, ACACB, GOLGA3, YIPF4, ARHGAP31, ABCA7, IPO13, ZNF862, TNRC6C, AXL, TIA1, AIFM2, TRIO, SASH1, PDZD2, OR6C70, PTPN3, DSCAML1, PDLIM1, ALG6, EFCAB6, OR4C15, PCDHGB2, CNTF, POLQ, COL3A1, USP20, AP1M1, MYLK, FAM170A, XIRP1, SMTN, CUEDC1, ABCC9, CNTN4, KCTD8, YIPF7, AMOTL2, MYO10, GRM3, TJP3, TTC3, FRMD4B, LRRC15, TTC31, NR4A3, AKAP4, DTNBP1, AKAP13, INPP5D, MMP27, ZFHX3, CD33, TDRD5, AQP1, CUBN, STAG1, ADAMTS12, SLC4A10, SPTBN2, SEC16A, TBCK, GALNT13, ARHGEF17, NFATC1, ARB2A, ABCA2, TBCD, DCTN1, MACF1, TKTL2, MUC16, GYS1, ZSWIM3, FZD6, C4orf51, LAMC2, DCAF13, SSH3, CUX2, SMG1, PDE1A, PTF1A, PSD3, CDC27, TRPM6, CAMSAP1, KANK1, PUS10, ATP12A, BAIAP3, SLC22A15, SELE, TMC1, TEX15, LPIN1, AARSD1, ITGA2B, STAT1, RECQL5, RORC, DPY19L1, OR1I1, PCDHGA2, MLANA, AHNAK, IGSF22, GALNT4, ABCA4, RING1, FAM131A, FCRL6, CACNA1C, HS6ST2, HEATR5A, KCNH8, KCNH2, PLXNC1, MAT1A, SPATS2, DLGAP3, ZNF425, ZCWPW1, GJB7, CDC6, HSPA4, COMMD4, ZNF44, PLAG1, LELP1, IQGAP2, SOX13, SIM2, LRG1, GUCY2D, AHCTF1, OVGP1, ZDBF2, TMEM184B, ZFP36L2, TANC1, MBD5, ENPP1, ITPR3, ATG2A, VPS13C, CSMD1, PMFBP1, OR4C3, MAST2, KCNJ12, GABRR2, NFATC2, KIF26B, MLLT3, DNAH1, CCDC88A, AMACR, SYCP2L, ADD1, OR4A5, ZFR2, ZNF585A, CBLC, ZNF219, AHDC1, FOXR2, PVRIG, MFN1, DDX60, RAD54B, PIKFYVE, KRTAP5-8, SLC9A3, CCDC87, TET1, RYR3, IRS4, DDX46, LY9, PLCZ1, HTR3D, ZNF611, SHROOM4, CCNT1, OR11L1, STX5, THSD7A, ZNF264, MYO1D, SIRPB2, C8orf74, HMCN1, AKAP6, RNF123, MAPKAPK2, TCEANC, ARSJ, FILIP1, ADAM30, DPP10, PPFIBP2, LILRA4, NAV2, ZNF746, DNAH2, DHDH, SAG, OR1C1, PLXNA2, ZC3H7A, CACNB3, TG, RNASE12, PRDM15, BMP7, SCN5A, DUOXA2, IL18RAP, PCDHB16, ATRN, GPRIN3, RIMS2, NLRC5, CLDN25, SAMD9L, NCAPH, KATNAL2, SMAD4, SLC4A2, KCNH4, ZNF208, VCX3B, NKX6-1, ADAM22, FCHSD2, ABLIM3, UTRN, COL5A3, PHKA1, NR2C1, CD101, PPP2R5E, GRAMD1C, TBC1D22A, MYOM1, SGCG, JMJD8, SHH, SEZ6L2, TRIP11, KEAP1, INTS8, APOM, CARD11, STK10, OR52D1, KCNN4, SH3BP5L, JMJD7-PLA2G4B, ADAMTS6, FOXP2, EPHX3, PASD1, GPR156, TNN, VPS13B, PAXIP1, LDLR, STAMBPL1, MYH13, ZNF225, CHEK2, CACNA1E, HECTD1, STAT3, VPS13A, HS3ST1, CHST3, HCN1, ERCC6L, RHBDF2, TCERG1, GOLGA6B, MECOM, DIS3L, ZCCHC4, MTTP, MYH3, OR52E4, LAYN, TYRO3, USP6, SLITRK4, SLC12A3, MKI67, ZNF682, SF1, SI, OSMR, KCNU1, L1CAM, TRERF1, HIF1A, R3HDM1, SNX8, RBM47, TRPC6, RMI1, NOTCH3, ATP10B, HK3, ACTN1, GPRASP1, PDCD11, CCNK, DYNC2H1, MYO3A, NPAS3, ANKRD24, CAPZB, MYO3B, XIRP2, COL1A1, SFTPB, CSPG4, ARSG, IFIH1, TUBE1, CYP27C1, IQSEC3, CDH10, GUCY2C, KRT31, DTX2, SCG2, LRRCC1, PLXDC1, KRT6C, MCOLN2, ABCA12, CHD2, SLC12A7, CDON, ZCCHC14, DDN, POFUT4, ARHGEF12, NBPF14, C6, CBX2, POR, TNC, SPRYD3, TMPRSS2, URB2, OR14I1, GABRA6, FYTTD1, HCFC1, LRRC8E, PHC3, SLC24A3, PKP2, SRRM1, GARIN1B, TGFBR1, PPFIA2, RPTN, FSCN2, MAP3K2, DCAF10, OR51V1, ITGA10, KIF16B, C3, GRIN2B, TLR6, PRKCG, MST1R, NOX1, KLB, ZFP37, DSC3, HSPG2, KLHL8, ALOX15B, STT3A, GUCY2F, FRAS1, LRFN2, LIMD1, VIL1, EP300, ZEB2, SMYD1, NTRK2, PRDM9, KRTAP4-5, PLIN5, FAM171B, ITIH2, POLN, TNK2, BRWD3, PDIA5, CHD6, THADA, USP40, RP1L1, ST6GALNAC2, LYST, NLRP2, PRPF8, SLC5A8, AGXT2, SLC5A1, KRT4, TSC2, KRTAP4-11, TTC21A, HEPH, OR5F1, MYO15A, PREX1, ARHGAP32, DCHS1, PWP2, EVC2, ZBTB7A, NLRC4, SHANK2, THBS2, SNTB1, CD22, SCIN, RAPGEF6, TCF20, PHKB, SALL3, ZNF780B, BDP1, FASTKD3, ZSCAN18, CDK5RAP2, TAB3, PLD1, NR1H3, PCDHB14, KIFC3, SLC35F3, JAKMIP3, PZP, TFEC, NEO1, ZC3H12C, BPTF, SNX33, MADD, FANCG, GDF5, ACACA, RFPL2, WDR72, PLEKHH2, PASK, ZNF221, DLGAP4, DLC1, DST, TDP1, UNC13C, UCHL5, PLA2G4D, BTBD2, DNAJC13, MYO5A, IFITM2, OFD1, SV2A, TRPV5, ZNF136, MYH4, MYH2, SLC6A17, CHRD, HEPHL1, ASXL1, MGAM, NUP210, SLCO5A1, COMMD8, KCNH3, LPA, B3GNT5, WBP1, MMRN1, SREBF1, HADHA, DNAH10, ZMYM4, NOS1, TRIP4, RGL3, RABGEF1, VAV3, CR1L, FBN3, FAT4, IL2RG, USP34, ARSD, DENND3, CYP2D6, CD163L1, COL4A1, CSMD2, SLC2A7, SORCS3, SLC14A2, MYO9A, WDR73, DDX54, SLC22A2, CAPN1, SLC45A3, SLCO4A1, ARAP2, PDE8B, HDLBP, DRC5, NFIA, PDZRN3, GABRA1, TBX22, WDR70, ZIC1, FAM114A1, CDC42BPG, SLC38A4, PFAS, NUP205, DRC12, NLRP4, CACNA1H, NPM1, PRR14, CRMP1, DSG4, ZDHHC13, TNRC6A, IFT88, TSHZ2, AFG3L2, RSPH4A, SLC25A12, MUC4, BEST3, TARBP1, CEP290, ASH1L, ATP8B1, CCDC54, APCDD1, LAMB2, PPBP, LRBA, ABCB11, RNF213, SCGB1C1, SCAF1, USP8, MCF2L, VPS13D, EIF4ENIF1, TROAP, BLTP1, CLEC1A, WDR76, DCDC1, MYT1L, PDE6C, USP36, ZNF483, SVEP1, ALDH18A1, IDE, PTCRA, ITPKB, IRS1, UBQLNL, MBOAT1, NETO1, MST1, KSR2, CCNF, SV2C, ABHD15, CHD8, USP15, HSP90AB1, TTF2, LDHC, PCDH9, ARNT, TRO, PRSS35, EGR2, COL12A1, GRIPAP1, RRM1, ARPP21, PACSIN2, CSMD3, LMBRD2, NR3C2, CDKL1, PCDHGA6, SLC4A4, ZFHX4, SLC25A31, DAXX, TSC22D1, SYNRG, NAV3, POLI, COG5, KRTAP4-7, GGT6, PHF11, SULT2A1, NEK8, NTRK3, OR5M8, ZNF624, PLA2G4A, MASTL, MYBL1, CTNND2, CECR2, PEG3, MYCBP2, IFNAR1, KCNA4, COG2, A2ML1, TRIM58, SLAIN2, BMS1, TEAD4, PCDHA7, INPP5B, REDIC1, SPEG, GNPDA2, POM121L12, DRD1, IL5RA, PIK3C2A, IRF8, C7, ARRDC2, PHLDB1, CR2, DTNA, CCDC39, A2M, ACSS3, PLCG1, TACC2, FMN2, STAM2, CASKIN2, GPSM1, ZBTB38, DRC11, TRAF3IP2, MPL, RLF, IL7R, CACNA1S, KCNS2, DSP, ANO2, PSMD9, RASGRP1, NBPF1, ADAMTS2, HSPA2, COL15A1, GRIN2A, WDR11, NCAPD3, CDYL, POLK, DLL1, GPR101, A1CF, OTOP3, BCLAF1, ABCA9, STAB2, ADAM29, KPNB1, KIF21B, IFI44, TSC1, SLC6A8, FOXK2, PUS1, SETMAR, NRAS, CRYBG3, OR5B3, NLRP12, APAF1, MUC13, KIAA1217, TCHHL1, REST, ATP8B3, TNXB, EP400, OR52K2, UBC, OGFR, NCAM1, OR5H6, PLEKHG3, ABI3BP, SLC6A19, SYNPO, SORD, INPP5F, LRP1B, ASAP3, MAD1L1, PYHIN1, TP53, MAP4, TLL2, VILL, CMYA5, ARID1A, KLK14, OR4N4, DNMBP, NMBR, SSTR2, F5, LAMA5, NOTCH2, WNK3, WDHD1, MEFV, CCNB3, SRRM2, ACOT12, ABL2, PKHD1L1, TNFRSF8, FLG, CCDC149, PLEKHA6, KCNK6, ZNF442, ZNF347, ZNF804B, SPATA16, GGT7, HHLA2, IRF5, KRT3, GLIS3, RTTN, KNDC1, CD320, DTX4, TP63, ECT2L, WDR75, ODAD2, RNF103, UBR5, FCRL1, KIAA1549, COL4A3, HIVEP1, KDR, VPS18, PROM2, PRKD1, STAT6, PRIM2, GPC2, RBMX2, ZIC5, TMC6, PKD1L1, SDK1, PSENEN, KIFC2, QSOX1, FBXO39, PTPRG, STK32A, BCL11A, ICOSLG, RNF32, AHNAK2, COL6A3, ENPP2, SP2, SLC4A3, DOCK9, DSC2, HEATR6, POLE, DLG5, DSG3, VCAN, SDS, CDH12, FASTKD1, SH2B1, CRB2, TRPC5, CASP1, LRRC7, CA11, ZBTB39, USP43, CCDC13, DLX5, PCDHA11, SALL1, MAGEC1, TEK, DSC1, APOB, ST18, SLFN13, TNIK, NCOA3, OPA1, EVI5, TBXAS1, WDR27, DDX24, WNK4, SGK1, MGA, KIF20A, SKIC2, DOCK5, OR6C6, DNAH17, COL11A2, FKBP10, ADNP, DNAH9, DNAH8, ANO3, MFSD2B, RASAL2, SUCLA2, CX3CL1, ZNF529, HERC3, HAO1, PKHD1, IER5, TMPRSS6, OR2T6, OR2A14, TBX21, ZNF486, RIMBP2, SEC14L5, ABCC2, NLRP3, ADAM28, SGSM1, ITGA5, EPHX1, PEX6, DNM1L, ZNF99, PGLYRP3, SPTBN1, TGM4, DNAH3, ARMC9, CRNN, SLC4A9, SLC22A5, LRRC19, NLRP8, OR5AR1, ROBO4, GMCL1, MSI2, CREBBP, ITGA2, PTPRH, SBF1, SNTG2, FRYL, ERBB4, NLRP5, SLAMF6, C19orf44, SPINK5, SMARCA4, MYH11, RALBP1, DUS3L, CLPTM1, CNTNAP5, OR10H3, PRSS16, ARID4A, CDH9, DMXL1, TRIOBP, KDM5B, NEK11, SORL1, FCRL3, POC5, OPHN1, FBN1, EOMES, COL8A2, NLRP11, PI4KA, TMC4, ITGAM, TECPR2, UGT2B28, FNIP2, CAPN12, CFH, RPH3A, CHST9, MUC5B, CYP2A7, DSPP, IGSF11, SP110, LMTK3, PKD1, ZDHHC17, SLC12A5, BFSP1, SNCAIP, PXDNL, CLSPN, KALRN, MINK1, GC, CABIN1, DSG1, ALMS1, ABCC4, VPS37C, CIDEC, DPYSL3, GPR158, KCNN3, CACNA1B, GIMAP7, HLA-DQA1, EXOC1, CBL, TEX2, STK36, PRPF19, CDCA2, DENND2C, PALB2, DMBT1, SIAH1, SIN3B, ALK, ZC3H4, TLN2, SH3TC2, ZNF560, ZNF48, RHPN2, CDH5, TECTA, ADPRS, GAL3ST1, PPFIA4, ADAMTS5, CCKBR, OR51M1, PXDN, TAS2R39, KDM2B, GBA2, PARD3, SLC34A1, PTPN21, FREM1, TBL2, TUBA1B, WDR48, ASXL3, POFUT3, OR1A2, FRMPD1, GTSE1, PPP3R1, FBN2, SLC9A1, CPM, PTPRT, EXD3, IDH1, NDST3, NDST1, CD163, TAF1, NCOR2, RYR1, PRSS23, NRK, DYNC1H1, HAL, ELANE, NF1, OBSCN, BCOR, LGALS8, ZNF429, ZCCHC2, MX2, IGHMBP2, TBX18, IKZF1, CRIM1, PELI1, INTS2, SLC10A4, ADAMTSL1, SP100, CHL1, NBAS, GPRC6A, EHD2, CC2D1A, NDUFAF1, HDDC2, RCOR3, WDR24, SIGLEC1, OPN5, OR51B4, LAMA1, HECW1, ABCA13, ENPEP, BLTP3B, RBM11, PLOD1, DIDO1, TPTE, BARD1, MAEL, TIAM2, CRHR1, GNL1, TAF15, LRRC8B, ERN2, SH3BP1, RTN1, C9, PNKP, CYP11B2, SYCP2, MAPK9, CAPN13, DENND2A, PGLYRP2, CHST4, BTN3A2, FCHO1, MAP7D2, AMTN, CDH4, CLASP1, MYF5, PITX2, DNAJC3, PRKCQ, SVOPL, MYO1F, IQCF1, ANAPC5, C7orf57, TRIM31, TBX15, RNF169, TRIT1, DDX20, AZU1, TTC39C, SYT17, GOLIM4, TRIM3, HERC2, RBAK, FXR2, COL27A1, PARP10, BSN, CPXM1, MON2, ARHGEF11, PSG8, SIPA1L2, CUL3, NPC2, OR10AG1, CAMK2G, DHX8, COPA, HNRNPU, URGCP, KRT1, TCHH, COL5A2, DDX42, ERN1, MYOT, CSF1R, GZMB, PDZRN4, OR10H1, PDHA2, GEMIN5, ZNF687, SETX, AKAP3, SLC44A3, MAPK3, PTPRM, AGT, AKNA, TEX14, SLC19A1, PPID, CRB1, DOCK4, PAX6, ZNF676, SDK2, CARD6, CEP250, XPC, PDS5B, HDAC4, ACBD5, GABRE, PABPC3, COG1, DBF4, HARBI1, CLASP2, GALNT5, CYP4B1, CYP27B1, ARFGEF1, NBEAL2, NLRP1, RASGRP3, TPCN1, NEDD4L, LINGO2, PNKD, KLHL5, WDR81, SMOX, TAS2R60, ZBTB34, HPS3, CNTNAP2, KRT34, FBXW9, GMPPB, C1orf116, LPAR4, ZNF732, CDKN1A, OR52E8, ADAM21, DUOX1, MPDU1, SAGE1, MSH6, ZNF552, FZD10, SH3BGR, TRAFD1, NYNRIN, PREX2, OR12D2, NECAP2, RAG1, SNRK, OR2C1, ST6GAL2, KCNS3, SMARCC2, SNAP47, HOXA1, NES, FRRS1, NEDD9, CTTNBP2, DCAF12L1, QRICH2, CYP2E1, AVPR1A, DNAI3, MAN2A1, MOV10L1, SERPINA11, KIT, EVPL, ABHD2, KLHL32, PCDHA6, UNC93B1, ZNF844, ZSCAN5B, CHP2, L1TD1, MYH14, PDE4DIP, COL11A1, NEBL, OR2G2, RP1, CDH23, NXPH3, PPARGC1A, XRRA1, PSG4, F13B, CDSN, SLC26A9, FHIP1B, KCNT1, FST, WDR59, NOTCH1, GPRIN2, PRKAA2, ATP6V1B2, MTUS2, AGBL5, ITGA8, USP53, MED12, UTP20, BCKDHA, OPLAH, NNT, GTPBP10, PAX5, UPRT, UTP14A, RASSF5, GNAS, PPM1L, BRIP1, KLF4, RXFP3, SLIT2, PCDHB11, DHX37, WDR26, OR2T1, OR1N2, PIGC, CDYL2, CNNM4, ZFP42, OR4C6, SALL4, STAB1, PKLR, TF, INSR, CAB39, SON, CYP11A1, CCDC57, NGEF, SEC24D, PCLO, KIAA0319, ZC3HC1, RB1CC1, ARHGEF4, GYG2, DIAPH2, DOCK1, PSMD1, GLI1, SMPD1, CFHR5, PPFIA1, SRCIN1, AGPAT1, EGR1, EXTL3, KCNA7, CAMTA2, ACSM1, PRKAG3, OR1S1, SRCAP, ZNF646, SPTA1, ZNF831, COL6A6, MYO5C, IBTK, RNF25, EPB41L3, SLC4A1AP, MUSK, MYH7, ABCA5, ATXN2L, BRD10, ARR3, UMOD, ZNF217, UGT8, UGT2A3, ELMO1, CUL9, EHBP1L1, CWC22, GPR137, ANKRD26, MAP1B, SUCLG2, ZBTB40, TPR, RIN3, PLEC, TBC1D9B, KIF20B, ABCC6, FEM1A, MXRA5, OR5B21, LTBP4, MPND, PTPRZ1, TTN, AFAP1L1, CYP20A1, FAT1, PTPN13, TGM2, AR, TMEM63A, PRR23A, HOXB6, MYH8, NUP98, SYNE1, PTGER4, CLINT1, QPCTL, ACVRL1, FANCM, GARIN4, PITPNM3, CHRNA4, CLVS2, ZNF814, KRTAP4-8, EPHB2, PRB3, CYP2C19, ATM, PNPLA7, ENTPD6, DGKH, BLK, ANAPC2, SDHA, ATG2B, BNIP2, FRY, NLRP9, TCP11L1, GRM6, UGT2B10, DNAH7, ANKRD50, MYBPC1, TMEM132B, FNBP1L, RPAP1, WAS, OVOL2, GDPD5, POU6F2, RPUSD1, LLGL2, CNTNAP3, VWF, EIF3B, PLA2G6, MED23, SYTL5, PVR, PLXNB2, CDH18, KRABD3, SLC4A8, SERPINA5, NEK5, RREB1, SYCP1, PEX11A, EXPH5, FREM2, CEP350, HRNR, RAPGEF2, GPR179, CLTCL1, SLCO3A1, IVL, ESPL1, TNFRSF1A, HIVEP2, HERC1, TAS1R1, FAM47C, WWP1, FAM135B, TRRAP, POLD1, SH3TC1, C1S, MLYCD, ZNF14, MAGEA4, NR4A2, ZDHHC18, BMP1, CPAMD8, PITPNM1, ATP6V1C2, PLCG2, ANPEP, MPRIP, SACK1F, OR52N2, TRIM47, GSTA4, PLA2R1, FAM50B, TRPS1, ARHGAP4, HELB, SAMD4A, ST7, PLEKHA7, ZNF551, TULP4, TBC1D17, NLRP14, PLCB2, ATP2B2, MYO18A, APOL4, TAF1L, ANK3, POLR2B, MYH10, GRID2, SH3GL2, C4orf17, CELSR1, OR6Q1, ADCY10, TEP1, API5, C2CD2, OR5M11, PKN2, DGKA, MOGAT1, MYO7B, MBD1, SRGAP1, SIRT3, AHR, SLC67A2, TRIM42, LRIG3, CUL7, STX3, NTF4, CLCA4, MMS19, NWD1, IL16, TET2, RBM22, WDR37, TOX, LRRK1, ARFGEF2, LNX1, PLXNB1, PAPPA2, DDB1, ZNF700, THYN1, OR14A16, BRD3, FZD2, PRICKLE3, SLFN5, EPPK1, MUC21, GTPBP1, ZNF679, GMEB2, CADPS2, COL4A5, LARP6, PIK3C2G, GNB5, ST14, MPP3, OTOL1, ACSF2, DRP2, RAD51AP2, PPP2R5B, ACSS1, MAP7, SPOCD1, DOCK2, MYPN, CLCA1, HTT, BCAS1, CELSR3, MDN1, AOC3, RAB3IP, TAOK2, MMP1, TUBGCP2, ZNF318, ANKRD11, NUP160, SACK1B, ZNF706, DNHD1, LRP6, BMPER, ITGAE, SOHLH2, TBC1D1, ACADSB, SPTBN4, HK2, ZNF98, DDX5, PTPN23, ANKS4B, XDH, SIK2, EIF2AK3, GRIK5, MCM6, NKTR, LETM2, HUWE1, AGBL2, INTS1, FPGS, PIK3CA, TPO, PRG4, LRP1, ILK, SLTM, EIF5, LRRC37A3, NOXA1, PSG6, ADAM7, CCDC112, MAGI3, CD19, SREBF2, OR5T1, TLR8, SLC5A5, OSBPL3, COL20A1, FAM168A, PDHA1, LRP4, TET3, ZNF621, SIX1, NCOA2, COL13A1, HOOK3, ITGBL1, FBLN2, DOCK3, PLEKHG2, DSG2, OR2T12, VANGL1, ROS1, MCM3AP, HYDIN, MYH1, P2RX2, C8orf58, ITGB4, SIPA1L3, PGM3, NCAPD2, ALDH1A2, ATIC, COL7A1, PDCD1LG2, PKDREJ, OR14J1, FLNC, RCC1, GPATCH2, PLCXD2, LRRIQ1, FAT2, FCGR3B, TULP2, UFC1, SYNE2, GLI3, E2F7, C2CD3, COL28A1, DAB2, COL5A1, ATP13A5, IFT172, SRBD1, NPSR1, MAN2B1, OTUD4, VCAM1, STAG3, CDH15, FCGBP, SLC22A10, EIF2AK4, EPHB1, KRT10, RFX2, PSD2, MOCS1, UBA6, RLN1, PCSK5, ITGAX, ITGA7, NUP210L, LPIN2, WHAMM, PACS1, MYO5B, NDUFV1, ASPM, UGT2B11, PRDM4, PLSCR5, AP4E1, NDST4, SPAG17, ZNF479, ATP1A2, AOX1, KIF2B, PINK1, ALS2, ENPP4, GABRG1, ZNF764, CCDC88C, CROT, ENPP7, SLC7A4, LRCH1, DEPDC5, ZNF341, WNK1, ARHGAP5, CACNA1A, ACAN, CALHM2, NDN, ZNF358, MAP4K5, KLK8, PRAMEF12, CYFIP1, LPO, TDRD6, C6orf118, CYTH3, XKR6, IPO5, CFI, ACE, ZNF283, COL17A1, OR2M7, MYH9, SPATA31H1, GPD2, HSD17B1, ADAMTS20, IGSF10, PRUNE2, ATP9B, THNSL2, TRIM55, ROCK2, IL12RB1, NT5C2, FCRL5, DNAH11, ASB10, FAT3, NLGN1, GRM5, NRAP, OTUD7A, PRR23B, CCDC144A, GBF1, ROBO1, DENND1A, ANXA6, DCAF15, FBXL13, STYK1, NALCN, LTF, LAMB1, FLT3, TOPBP1, PER3, TINAG, ACTR10, PLIN4, ABCC11, EVC, ZNF277, TDRD1, GOLGB1, LRP12, SCN4A, CYP27A1, PCM1, ZNF292, FCRL2, ZNF25, RAD50, MYOM3, NLRP7, SLC9A2, KDM3B, OSBPL5, KCNC2, LRP10, ZFYVE9, TLN1, OTOA, LRP2, MET, DDI1, LENG1, SLC16A6, MSR1, AHRR, MATK, SPEF2, RNF43, TUBB8, GAK, CNN2, ALPK2, EIF3A, NFASC, NEK9, PCBP4, CNGA3, CEP70, ECEL1, MGAT1, ZNF786, DOCK8, TMC5, NPHP4, ADAMTS7, ARMC6, HOXB13, SNX29, DPYSL5, KIF21A, SMG7, TM9SF4, TNRC18, ZNF480, CDH19, DEFB115, FAABTP, PIK3R5, RPAP3, SOX6, LUM, DENND1C, SPAG9, CENPF, ATRX, CCDC40, ZNF462
Column: 41388_2021_2018_MOESM9_ESM.xlsx-Mutations-Gene
Caption: in which these mutations were found for less than 1% tumors (Fig. S6a, Table **S8**)  Table S8

Genes (18): FAT2, HMCN1, TTN, MUC16, ALK, MUC4, FBN2, MUC5B, SPTA1, RYR1, DNAH3, BLTP1, AHNAK, ATRX, MUC17, AHNAK2, NLRP3, FLG2
Column: 41388_2021_2018_MOESM9_ESM.xlsx-Mutations_in_cell_lines-Gene
Caption: in which these mutations were found for less than 1% tumors (Fig. S6a, Table **S8**)  Table S8

Genes (27): GHR, SOCS5, NTRK2, ANGPT1, SHC3, FLT1, NCAN, DDR2, MAPK11, EPOR, ANGPT2, NCAM1, FRK, CRKL, RGS2, CNTFR, ALK, FLT3LG, SORL1, ROR2, MAPK13, RAC2, FGF9, NTRK1, STAT2, PTPN6, TYRO3
Column: 41388_2021_2018_MOESM5_ESM.xlsx-MYCN_non-amp-Gene
Caption: final model, which separately predicts the survival of patients with or without MYCN-amplification (Table **S4**)  Table S4

Genes (27): ROR2, NCAM2, MAPK9, MAPK13, GHR, ERBB4, ANGPT2, FN1, WIF1, TIE1, PTN, RET, MET, FES, ROR1, SHC3, MATK, ANGPT1, FRK, DCC, SPP1, SHC1, SH2B2, FGFR2, FGF9, EGFR, KIT
Column: 41388_2021_2018_MOESM5_ESM.xlsx-MYCN_amp-Gene
Caption: final model, which separately predicts the survival of patients with or without MYCN-amplification (Table **S4**)  Table S4

Genes (275): GRB2, FGF10, BLK, SHE, SDK2, ARHGDIB, STAT5B, ROBO2, RAC3, CALM3, LYN, MMP1, BMX, LMTK1, VAV3, ROR2, EPHA4, LRRC4B, VCAM1, FYN, CSF3R, ROR1, ARF1, LGALS3BP, TSHB, YES1, PDCD1LG2, MAPK8, ERBB3, PIK3C2G, FLT3, MAPK1, SH2B3, TIE1, FLT4, EPO, PIK3C2A, PTPN6, FGF23, TRH, SOCS1, SAA1, SHB, NCAM1, MAPK3, MPL, SLA2, FLT1, NCAM2, STAT2, PTK2, HEBP1, JAK2, AKT2, CALM1, MTOR, MERTK, FN1, SOCS7, PTH, ERBB2, FGF2, MAPK9, FGF1, IFNGR2, SH2D7, VWF, BTK, ANXA1, ALK, ICAM1, PIK3CD, APP, EPHB4, EGFR, PDGFRB, SNED1, MAPK4, VTN, PIK3C2B, PIK3C3, LIFR, ANGPT1, MAPK14, SPP1, MUSK, FGA, SOCS2, RGS2, MAPK6, STAT1, FLT3LG, MAPK7, AMH, SDK1, ERBB4, CAMP, CSF3, STAT3, FGF9, EPHA10, HSH2D, CRK, SOCS6, ANGPTL7, FGF6, INSRR, TEC, MATK, MMP13, EPHA6, MET, PTPN11, IGF1R, JAK3, TYRO3, STAT4, FRK, LHB, SH3BP2, SYK, MAPK10, DCC, EPHA1, BID, SRMS, PPBP, AKT3, FGF3, SOCS3, PSAP, GUCA2B, CTSG, EPHB2, SORL1, FSHB, EPHA8, FER, STAT6, UTS2B, FGF5, EPHB3, CSF1R, ICAM2, NTRK3, ROBO4, LMTK2, VAV2, COPA, ZAP70, NCR3LG1, MAPK15, CSK, FES, CORT, LIF, STAT5A, EPHA2, GRB7, ROS1, INSR, CGB3, SOCS5, SHF, EPHA5, PIK3CB, GUCA2A, C3, ANGPTL1, PIK3CG, PTK6, SH2B1, ICOSLG, EPHB6, HTT, FGF4, ANGPTL3, LGALS3, JAK1, SH2D6, CRKL, SHC2, RAC2, SELPLG, ABL2, PROK2, STAP1, ITK, NRCAM, RB1, FGFR2, ANGPT2, LMTK3, EPHA7, FGG, INSL5, FGR, MST1R, CD274, TYK2, INSL3, RET, GHR, CSF2RB, CFLAR, FGF8, FGF7, KIT, STYK1, SOCS4, APELA, SHC4, PTK7, GRB14, AKT1, LGALS9, WIF1, VAV1, ROBO3, MAPK12, LTK, CGA, HCK, AREG, PTH2, CALM2, TXK, GRB10, PTHLH, PIK3CA, SHD, EPHB1, PTK2B, THPO, MAPK13, DEFB4A, CNTFR, ABL1, FGFR4, PROK1, NTRK1, F2, SRC, AXL, RARRES2, KDR, NTRK2, SHC3, PDGFRA, FGFR3, PTN, MAPK11, ROBO1, LCK, FGFR1, SH2B2, EPHA3, DDR2, FGB, DDR1, RAC1, ANGPT4, GCG, QRFP, PROC, SHC1, RYK, SLA, UTS2, NDP, C5, TEK, NCAN, LGALS1, EPOR
Column: 41388_2021_2018_MOESM3_ESM.xlsx-Growth_factor-related_genes-Gene
Caption: factors, their receptors, and downstream kinases from HUGO Gene Nomenclature Committee (HGNC) database (Table **S2**)  Table S2

Genes (172): BID, SOCS2, NCAN, AKT2, PTK6, GRB10, PTK2B, RAC1, NTRK1, MAPK3, FGA, MAPK7, LGALS3BP, ALK, PTN, SOCS5, FGF6, ANXA1, RET, TEC, PTPN6, JAK2, MATK, FGF9, MAPK9, FN1, PPBP, CSF3, PROC, SHC1, BTK, FGF8, IGF1R, VAV1, MMP13, MAPK4, SHC3, ROBO1, MAPK1, FGFR3, FGF3, NDP, MMP1, RYK, CSF2RB, C5, NRCAM, ROR1, MAPK14, ABL1, AXL, FER, SOCS3, NCAM2, FGB, FGF5, FRK, CGA, RGS2, CSF3R, ERBB4, GCG, GUCA2A, FES, LTK, CRKL, LCK, RAC2, JAK1, KIT, GUCA2B, STAT3, NTRK3, PIK3C2A, CNTFR, FLT1, MAPK6, RARRES2, STAT2, LIF, CSK, ABL2, SPP1, VAV2, HTT, TSHB, F2, MAPK8, CRK, TEK, MET, EPOR, MAPK13, SH2B1, FGFR2, FSHB, ITK, BLK, GHR, PSAP, SH2B3, TRH, SLA, TYK2, PTH, MUSK, DCC, THPO, SORL1, FLT3LG, HCK, PTK2, FGG, FGFR4, RAC3, SRC, LGALS3, JAK3, EGFR, EPHA2, MTOR, ICAM1, AKT1, STAT4, PIK3CG, YES1, SH2B2, CTSG, WIF1, PIK3CB, PTHLH, STAT6, GRB2, ROR2, PIK3C2G, PTPN11, TXK, FGR, FLT3, KDR, TIE1, MAPK11, PDGFRB, SOCS6, CAMP, PIK3C3, SELPLG, PTK7, ERBB3, FGF1, VCAM1, MAPK12, LGALS1, ANGPT2, LYN, NTRK2, INSR, FGF4, NCAM1, FGFR1, ARHGDIB, ANGPTL7, SH3BP2, DDR2, INSL3, MAPK10, MERTK, ZAP70, ANGPT1, SYK, APP, TYRO3
Column: 41388_2021_2018_MOESM3_ESM.xlsx-Cluster1_witn_MYCN_DEGs-Gene; 41388_2021_2018_MOESM3_ESM.xlsx-Cluster1_no_MYCN_DEGs-Gene; 41388_2021_2018_MOESM3_ESM.xlsx-Cluster2_witn_MYCN_DEGs-Gene; 41388_2021_2018_MOESM3_ESM.xlsx-Cluster2_no_MYCN_DEGs-Gene; 41388_2021_2018_MOESM3_ESM.xlsx-Cluster3_witn_MYCN_DEGs-Gene; and 1 more
Caption: factors, their receptors, and downstream kinases from HUGO Gene Nomenclature Committee (HGNC) database (Table **S2**)  Table S2

Genes (41): DCC, TYRO3, TIE1, CSF3R, ROBO1, FGFR2, IGF1R, AXL, MUSK, NRCAM, FGFR3, DDR2, CNTFR, INSR, ERBB4, GHR, PTK7, NCAM2, MERTK, KDR, FLT3, NTRK2, SORL1, EPOR, MET, RET, RYK, NTRK3, ROR2, ROR1, TEK, ERBB3, FLT1, KIT, EGFR, ALK, NCAM1, NTRK1, FGFR1, EPHA2, CSF2RB
Column: 41388_2021_2018_MOESM4_ESM.xlsx-Лист3-Gene
Caption: several potential drug targets, was significantly associated with NB patient survival (Fig. S2a, Table **S3**)  Table S3

Genes (5): HGF, NGF, KITLG, EPO, BDNF
Column: 41388_2021_2018_MOESM2_ESM.xlsx-Proteins-Protein; 41388_2021_2018_MOESM10_ESM.xlsx-Лист1-Growth_factor
Caption: R2: Genomics analysis and visualization platform: Kocak, NRC, Versteeg, Maris, and Westermann [18–23] (Table **S1**)  Table S1

Paper: PMC8566230
